Paper: PMC8575313
Gene lists read by software from the paper's tables and supplementary files (Rummagene). Names were converted to human gene symbols, whatever the organism studied; row order is not kept.

Column: pbio.3001255.s008.xlsx-Table_S6-Unnamed_0
Caption: **S6 Table**  Summary table of rare alleles with at least 1 homozygous variant carrier.(XLSX)  Click here for additional data file
Genes (10): CAPN8, ACSM3, ITPR1, DNAH10, DCHS1, ACSM1, NUP133, SCO1, CDS1, SDK1

Column: pbio.3001255.s005.xlsx-Table_S3-Unnamed_3
Caption: **S3 Table**  Gene-level burden analysis of rare (MAF < 0.1%) or very rare (MAF < 0.025%) exonic nonsynonymous variants in Hippo signalling components using the SCOOP-INTERVAL dataset.(XLSX)  Click here for additional data file
Genes (84): TEAD2, LATS2, ZDHHC14, TEAD1, MOB1B, LLGL1, ZDHHC9, FAT4, AMOTL1, YAP1, DCHS2, WTIP, SCRIB, AJUBA, SMAD6, SMAD3, PKNOX2, TAOK2, MOB1A, SMAD2, SMAD9, SAV1, TAOK3, RASSF1, STK3, WWTR1, ZYX, RASSF4, LIMD1, RASSF2, FAT1, AMOTL2, DLG3, TEAD3, LIX1, PALS1, NF2, SMAD7, AMOT, LLGL2, WWC1, DLG4, FJX1, SMAD4, STK4, CTNNA2, RASSF6, LPP, CD44, CRB1, TEAD4, RASSF3, LATS1, DCAF7, MEIS2, CTNNA3, CTNNAL1, FAT3, FRMD6, TRIP6, TSHZ2, TAOK1, SMAD1, WWC2, FAT2, TSHZ3, DLG2, TSHZ1, DCHS1, MEIS3, CSNK1D, FRMD1, PATJ, ZDHHC18, PTPN14, SMAD5, CRB3, DLG1, CDH1, WBP2, CRB2, PKNOX1, CTNNA1, MEIS1

Column: pbio.3001255.s005.xlsx-Table_S3-Unnamed_4
Genes (86): CSNK1D, SMAD1, SCRIB, CTNNA2, MOB1A, SMAD6, CRB1, RASSF5, TEAD3, TSHZ2, TAOK3, ZDHHC14, WBP2, DCHS2, CD44, MEIS2, SMAD4, SAV1, PKNOX1, CTNNA3, AMOTL1, WTIP, TEAD4, STK3, TSHZ3, FAT1, CRB2, ZYX, DLG3, DLG2, SMAD7, TAOK1, AMOTL2, TAOK2, PALS1, LLGL1, RASSF1, SMAD5, TEAD2, WWC1, RASSF2, DCHS1, CRB3, DCAF7, SMAD3, ZDHHC9, DLG1, FJX1, LIMD1, FRMD6, SMAD2, NF2, PTPN14, WWC2, RASSF6, LIX1L, MOB1B, CTNNAL1, FRMD1, FAT4, LIX1, STK4, TSHZ1, LATS2, RASSF3, RASSF4, TEAD1, FAT3, MEIS1, LPP, FAT2, SMAD9, LLGL2, LATS1, YAP1, ZDHHC18, DLG4, MEIS3, TRIP6, AJUBA, CTNNA1, AMOT, WWTR1, CDH1, PKNOX2, PATJ

Column: pbio.3001255.s004.xlsx-Table_S2-Unnamed_1
Caption: (**S2 Table**)  Genes identified in severely obese probands and their selection for the screen in Drosophila.(XLSX)  Click here for additional data file
Genes (61): SCO1, CPA4, OR10G7, ZC3H13, CDS1, PRB3, TAS1R3, POC1A, C19orf44, TTN, FGFBP1, CUL9, GHRHR, ALK, EFCAB13, TJP3, IGSF5, ZNF233, URB2, LPIN1, MUC16, ITPR1, OR5M11, PAPSS1, BBOF1, MYH15, DNAH2, AGAP6, RRP36, C8A, DNAH10, EPHA10, DCDC2C, SPEG, ALMS1, ZNF83, ITPKB, CHIT1, DCAF15, CAPN8, BMP2K, MUC7, PLEKHG1, SYNE2, TARM1, ULBP3, ACSM1, SYNE1, ZNF730, PGBD4, SEC14L4, SPAG8, OVGP1, DCHS1, HIVEP1, ACSM3, ABCB9, MBD4, SDK1, NUP133, ACO2
